Paper: PMC10872222
Gene lists read by software from the paper's tables and supplementary files (Rummagene). Names were converted to human gene symbols, whatever the organism studied; row order is not kept.

Column: v319.xml-Table_1-Subject_Code
Genes (10): GRP AQP1 GNE CACNA1A SI SPARC QPCT OXT CR1 HJV
